Source: Rummagene, which extracts columns of genes from supplementary tables. Genes are given as human symbols even where the study used another organism, and not in the table's order.

Genes (1188): ITPKB, MAML2, LCP2, EIF1, IFI27L1, APOBEC3G, N4BP1, TP53INP1, RPS17, GLIPR1, WDR1, SERPINB9, SLAMF6, ULBP2, CDKN2A, RPS2, GYPC, IL10, RUNX3, SH3BGRL3, ARL4C, ZFPM1, PPP1CC, CD86, RACK1, PKM, COX8A, GNB5, JMY, HERPUD1, FKBP5, UBE2F, GAS7, LPCAT1, FAM117A, KAT2B, CASS4, CLIC1, RNF19A, SPON2, VPS37B, ISG15, OSBPL8, LRRC8D, HAPLN3, ILK, FKBP11, FCGR3A, RALBP1, TAGAP, PRKCQ, CCDC107, B4GALT5, HSPD1, ISG20, STAT1, CUTA, OPTN, NDUFB10, MT1X, VPS25, LAIR1, TMEM59, VCP, CMSS1, DGKA, H1-4, BCL6, POU2AF1, SH2D2A, PIK3R1, CAP1, DENND4C, OGA, ANXA4, SET, ARPC2, SREBF2, GIMAP5, PPP3CA, DDOST, ARHGAP26, RPS20, HNRNPDL, LAG3, RPL36A, TC2N, FBXW5, PICALM, TNFRSF18, MRFAP1L1, IRF2, PSMB9, ANP32B, ACTR2, SMARCC1, GNB2, RPL7, TWF2, TTC39C, RETREG1, BEX2, NCOR2, TOX2, PPP1R15A, ATP6V1B2, STAG3, ANXA1, SEPTIN6, HINT1, GRAMD1A, CD300A, IQGAP1, XBP1, MALT1, RPL18, RAB10, POLR3GL, ARHGAP45, BCL2A1, CD3E, RASAL3, VASP, ITGB7, COA3, IGFBP4, KRTCAP2, RUNX2, DENND4A, RORA, ACTR10, AHR, RPL24, RPL27A, TERF2IP, EEF2, HLA-A, POLD4, SP100, RPL23, PSMA5, SRSF2, TRAF5, JPT1, UPF3A, CTLA4, STK24, IMPDH2, SLAMF1, EVA1B, MRPL14, TRIB1, ZC3H7A, NDFIP1, ARHGAP10, PTPRJ, CLTA, IL6ST, VAV3, IL7R, NR4A3, NFKB1, SHISA5, IK, MLLT3, PPP5C, VMP1, SRI, STING1, RPL9, PPP1R14B, MACF1, APEX1, SH3TC1, RASGRP1, METTL26, IRF2BP2, LGALS9, HERC1, ARHGEF12, MYC, TMX1, COMMD3, HAVCR2, RPL37, SUSD3, CLNS1A, LY96, CRIP1, RPL35, HDAC1, CDKN2D, TNFRSF1B, TSLIG1, DENND5A, C12orf75, SKAP1, TMBIM4, ZFY, TUT7, SFXN1, ASAP1, NAP1L1, TMBIM6, RPL22L1, RIN3, ARRB2, CAPN2, RPS14, RPLP2, RPS3A, ATF3, TIMD4, GADD45A, PCBP3, COX7C, DENND2D, EIF4A1, RPL6, ANXA5, LYPD3, ZBP1, RPL8, BCAT1, ACAP2, BMAL1, HERC5, MT-ND6, PTPN4, ABLIM1, IL2RB, TMOD3, SAMSN1, HLA-F, DEAF1, RPL7A, IFI27L2, GABARAPL2, HIPK2, RASSF3, DDIT4, VIM, NLRC3, MAP2K3, CCR5, RAC2, NFATC3, NFIL3, SLFN12L, ALOX5AP, PIK3CA, LYAR, SMC6, PABPC1, SLF1, RPS12, RPL38, HMGB1, TNFRSF4, RPL22, CORO7, ABI3, ZFP36L2, RPL19, TBK1, RCSD1, ECH1, RAB3GAP1, IL32, TRIM44, AHNAK, SCML1, ZNF331, RAB5IF, ITM2B, IFNG, RPL26, STK10, CD58, TMEM243, ARHGAP30, NCOA2, MAP7D1, CHMP2A, ARL4A, CALHM2, CCL5, CTSC, LRRFIP2, DYNLL1, ETHE1, PDE4D, ATXN1, SAMD3, RPL15, TTC3, ARID5B, YIPF3, ITGA4, MT1E, OSTF1, SCML4, RPS18, SRGN, FAM177A1, SNX17, PMAIP1, RABGAP1L, PGK1, H1-3, GK5, BANP, CD55, TGFBR3, SPN, RGS19, IFITM1, MRPL10, HCST, ESD, LAIR2, SPIDR, PAXX, RNF157, WDR74, EIF3E, PCID2, PDCD1, RPL32, NFATC1, SUN2, GSPT1, EIF1AY, SIRT2, LIME1, PHACTR2, GABARAP, AKIRIN2, VDAC1, DEF6, RPL35A, PDE3B, SNX9, RPS11, FAM107B, STK4, SGMS1, LDLRAD4, ADK, CCL4, MAPK1, YPEL3, THADA, ABI1, ARSA, AKNA, TNIK, PSMD4, YWHAQ, CDHR3, SPPL2A, DENND1B, CMTM8, NDUFC2, DTHD1, IFITM3, ARL3, BTG1, CCR1, AUTS2, EEF1B2, AKT3, RPS27A, GEMIN7, NCOA7, WIPF1, TBX21, ECE1, RNF125, BCAP31, MAF, HOPX, PPP1CB, ANKRD55, SELPLG, TUBA1A, HLA-DQB1, AP3M2, SLC2A8, EXOC4, MBP, RPL17, NAA50, CLTC, JKAMP, ANTXR2, PTPN22, SNX2, NDUFA12, TSPAN14, RNF168, TENT5C, PRR5, HNRNPAB, DOCK8, CEMIP2, RGS9, NUTF2, PTPN2, TCERG1, EIF3F, BTF3, TMED9, TFRC, MYH9, TESPA1, TMX4, ABHD17A, UBE2V1, TKT, CCNH, PIK3R5, YARS1, MED13L, LGMN, NHERF1, RPL13A, DIAPH1, MAP4K4, TXN, RABAC1, CD7, S100PBP, LYST, POU2F2, PLCL1, LSP1, FGFBP2, DUSP5, C1orf162, CD320, TNFSF8, GALNT10, PDIA6, USO1, SF1, PIGT, PCBP1, CYSLTR1, CTSA, RPL36, GPS2, SCAMP2, LGALS3, EIF3L, CD79B, EPS15, BIN2, TPST2, CTSW, DECR1, SRM, SPCS2, CORO1B, VAMP4, LGALS1, CAST, JUNB, OSBPL3, ARL6IP1, LASP1, EIF2A, CD47, EIF3B, CALM1, IQGAP2, NELFCD, GZMB, CXCR6, ARPC1B, RPS23, PRDM1, MT2A, CACYBP, PRDM8, GLRX, CD53, MSN, LTB, KIAA0825, EIF5A, CDC25B, LRBA, CKLF, CD3G, DLG1, SMAD7, OGDH, ARHGAP25, LIM2, CYTH1, CERK, TMIGD2, RAB27A, ANKRD28, CD69, NEDD9, UBASH3B, RPL18A, MANF, LEPROTL1, NT5C, CXCR3, CLEC2D, COX17, ITFG1, S100A10, ATP8A1, RAB11FIP4, F2R, TSHZ2, YBX1, TMEM160, ATP6V1G1, SDF2L1, RNF167, CD70, LMO4, ISCA1, CHD7, LBH, RSRP1, TCF7, GGA2, GPR132, GNAI2, UBALD2, EEF1G, ST8SIA4, FTH1, PLEKHA7, TMEM179B, ATP6V1C1, AMBRA1, ACTN4, PARP8, KLF4, JAK1, CCDC57, GADD45G, PPP1R12A, DUSP4, DNAJC1, COPZ1, DHX9, CEBPZ, CCR7, SASH3, MT1G, TPT1, SH3KBP1, LGALS3BP, ARID5A, NOP53, PAICS, RPL10A, FOXP1, CORO1A, RANBP9, PPP1R18, RIPOR2, ROCK1, SEC11C, FASN, FBL, RPS28, RILPL2, BLVRA, SP140, TMEM256, MBNL2, GLG1, NME2, ZEB2, BAK1, CD3D, WSB2, SETD2, APOO, RALGDS, CREB1, DYNLRB1, CHST11, PPP1R16B, YWHAH, GNPTAB, PLEK, SKP1, RPL3, RAN, TIMM13, ITM2C, ACTN1, HACD4, RPS19, ADD1, CD44, ID1, LY6E, HSP90AB1, PTGER4, MPP7, KLHL5, GNG2, FERMT3, MIF, CEBPD, ARL15, PGM2L1, CELF2, RNF213, RPL31, SEPHS2, LEF1, DUT, TSPAN5, CARHSP1, ERN1, PDCD4, MKNK2, RPL28, UST, RAP1B, CD28, PHF21A, ZC3H13, PARP4, KLF6, ANKRD11, SH3GLB1, RAB1B, B2M, MPST, ZSWIM6, NDUFS2, UBE2E3, RAB8B, SPATS2L, CXCR4, APRT, PIK3CG, TMED10, ABCC1, PPIB, APMAP, PYHIN1, UCP2, ZFYVE28, RAB11FIP1, PIM2, PHTF2, SGK1, MTHFD2, M6PR, PRR13, CLDND1, ATRX, TPR, RBMS1, CAMK1D, CFLAR, AFTPH, RIOK3, PDCD10, UTY, RPL34, MAPK14, TFDP2, TAMALIN, LYRM4, PSENEN, ESYT2, RNF138, DHRS7, SARAF, RPL30, GATA3, RPS25, RAP1A, MTHFD1L, DCP2, HNRNPLL, MZB1, SNRPD2, CSK, WARS1, PLAC8, HIF1A, SATB1, MYDGF, S1PR4, EEIG1, GBP2, FAM53B, NME1, RAP1GAP2, DEK, IL12RB1, BAZ1A, SSR4, IL2RG, ZAP70, CEP164, TSEN15, CCR2, RPS15A, RPS27, BST2, SQSTM1, HNRNPA0, SSH2, ST8SIA1, LIMS1, PSAP, SLC75A1, NMRK1, PSIP1, TMEM123, STAT3, ORMDL3, MYO1G, TMCO1, TRAF3IP3, CD2BP2, WDFY1, MGAT1, NPC1, IFITM2, JUND, CD4, ADAM17, S100A6, COTL1, PSTPIP1, FAU, ITGB2, RPL27, ATP13A3, CAPG, MYO5A, BUB3, RPL29, TAF4B, PGRMC2, IBTK, CLEC2B, PIM1, DAD1, HMOX1, FLI1, IKZF3, SYNE1, TLK1, ATOSA, TMBIM1, RPS9, RPS8, ARL6IP5, RPL39, C1QBP, CNIH1, ANKRD39, FMNL1, CD38, RPS6, TMEM50A, KDM7A, PELI1, REEP5, DOCK11, ICAM3, PALM2AKAP2, SEC11A, TSPAN32, LY9, CX3CR1, ZBTB7A, PTPN18, WNK1, HSH2D, RNF214, CARD8, THEMIS2, RAPGEF6, LAPTM5, DDX5, TMEM35B, LSM7, BEX4, ADAP1, S100A4, PRKAR1A, EVL, ARL6IP6, SRPK2, INSIG1, MPG, CD99, MCTP2, KLF2, CDC42EP3, NSA2, APOBEC3C, DDX3Y, SYPL1, SMDT1, SELENOT, APOBEC3H, NR3C1, SLC2A3, RPL13, ERI1, SIT1, FHIT, VAMP8, CLIC3, CTSS, MESD, TYMP, RPS16, ATP6V0D1, USP14, SKIL, WHRN, FLNA, FAAH2, EIF5, TBC1D10C, RAPGEF1, SOCS1, TM9SF3, SDF4, ARPC3, SLC25A6, NHP2, SAMD9, FOS, NUDT16, TOMM20, TPP1, RNASEK, PIK3IP1, PGLS, CIRBP, FUS, ARMH1, TXK, ASXL2, SEPTIN11, CDK2AP2, SERBP1, LIMS2, SSR3, TRANK1, PLAAT4, KLRG1, PHLDB3, NCOA3, RCAN3, STAT4, USP3, DRAP1, ABTB3, RPS5, UBAC2, CCL3, RPS29, PTMS, RPLP1, LCP1, YIPF5, CASP1, CCDC167, SNU13, PGAM1, OAS1, SYNGR2, LRIG1, RASSF5, ATG5, PRKCB, UBB, ADAM8, WWOX, RPLP0, HAUS3, BSG, LMAN2, PTPRC, PFKFB3, AP2S1, SYTL2, TAOK3, RAB29, SESN3, RPL11, GALM, IFI27, SOD2, CD5, CD2, PRF1, VTI1A, ZDHHC3, APPL2, CARD16, NACA, CASK, CDC42SE1, S100A11, CHST12, SOD1, ARRDC2, SPTY2D1, PDK2, LIMD2, RPL5, PRDX5, ETS1, PSMC1, LDHB, RPS24, STX8, RPL21, EMP3, MAL, ZNF652, ACTR3, MYO1F, CD27, RGCC, UGCG, GNLY, KIF13B, FCMR, MAD1L1, TRIB2, GSTM1, RASA2, LPXN, ZDHHC14, MAT2B, ZYX, METRNL, ST6GALNAC1, CTSD, GRK5, JARID2, ATIC, TNFSF12, DNAJC15, RPL41, FYB1, SLA2, RPS3, NOP10, RPL23A, HNRNPA1, THEMIS, NKG7, RNF169, SFPQ, PREX1, PNRC1, LMO7, ARHGAP9, CAPNS1, C1GALT1, INPP5D, SLCO3A1, GZMK, HDAC7, TRPC4AP, CD63, SEM1, HSPH1, REL, TNFSF9, GZMH, ACAA2, NPM1, EFHD2, TAP1, NSF, SLFN5, RPTOR, NICOL1, CST7, MGME1, ANKRD12, DDX21, OAZ1, AFF3, CBLB, HOOK2, SMAP2, ANXA11, KRAS, ETV6, TBC1D14, NOSIP, S1PR1, ABAT, GRK2, SUB1, HSPE1, SEC61B, POLR1H, NFATC2, CRYBG1, SEC61G, LFNG, TOX, AIP, RNPEPL1, FAM117B, RPS7, FILIP1L, PHLDA1, EDARADD, QTMAN, NCOR1, RPL10, CERS6, EEF1A1, DOK2, NCOA1, VCL, TSC22D4, JMJD1C, LAX1, LBR, AREG, PLK3, ATP2B4, ATP6V0E1, IFI6, RASGEF1B, P4HB, H1-2, PCBD1, USP9Y, BAX, GIMAP7, VAMP5, TEX264, TSPO, ZEB1, ST3GAL1, DDAH2, ZRSR2, SYNRG, HEXA, GPR171, RSL1D1, GIMAP1, MYL6, MZT2A, C11orf98, RPS27L, ZC3H18, USP28, GIMAP4, ATOX1, MXD4, ACTB, IFI35, BTG3, CAT, KLHL6, NIBAN1, PAM, PIP4K2A, RPS13, CYBA, ARF5, TPM4, PYCARD, IL21R, KAT6B, PLSCR3, BLZF1, RNF166, APBB1IP, FGFR1, PSMB10, SETBP1, EPHA4, RPL14, DPM3, CD164, TRIM69, RPL4, RPS21, DUSP16, PBDC1, ATG16L1, B4GALT1, IL4R, ANKRD44, SLC25A5, ANXA2, GCH1, IL10RA, IFT25, IGFLR1, LITAF, UBA52, BACC1, BLOC1S1, RPA2, GDE1, CCDC88C, IRAG2, SP140L, RPS4Y1, SYTL3, SAMD9L, LCK, CD59, GBP5, ATP5IF1, TP53BP2, HSPB1, IGF2R, NCALD, HLA-C, PIM3, RASGRP2, IKZF1, UBL5, LDHA, PTPRCAP, PASK, RBL1, PBXIP1, GFI1, RPL37A, CD52, ADAM19, KLHL42, ATP8B2, ATXN7L1, HMGN1, PTK2B, ITGAL, CDCA7, CXorf38, PMVK, CEP78, SETX, CHKA, PTMA, GZMA, RBFOX2, TMEM156, KDSR, HMGA1, CLN3, PTGER2, OASL, TM9SF2, RNMT, PGAP1, RALA, TLE5, FOXN3, CD81, XPO6, RPSA, PEBP1, PSMB8, FNDC3B, NCF4, IRF4, RGS1, ZBTB38, PPP1CA
Column: NIHMS2069112-supplement-4.xlsx-A_TH1_5_vs_TCM_2-Table_S6A_Significantly_up-_and_down-regulated_genes_in_cluster_TH1_5_versus_cluster_TCM_2

Genes (69): GZMH, PFKL, RPL22L1, SYT11, ITGB7, MT1G, SAMD3, LITAF, CCND2, IL21, LDLRAD4, TSHZ2, CDK6, CEBPD, POU3F1, EFHD2, GLCCI1, PRDX1, RAB27A, EIF1AY, PKM, HOPX, LGMN, CLEC2B, PEBP1, TNFRSF1B, PELI1, GNLY, CLDND1, HSPE1, SNX9, CCL4, ZC3H12D, TNFAIP3, SH3BGRL3, S100A4, SOD1, S100A10, GZMK, NKG7, PTPN11, PIM2, IL6ST, UBE2E1, PRF1, GRAMD1B, CRYBG1, WSB2, PTPN2, COL5A3, ANXA1, HCST, TOX2, GSTK1, CD44, LYAR, GZMB, GZMA, TNFRSF4, JPT1, HSPD1, CIMAP1B, GPX4, VPS37B, VOPP1, PHEX, BCAT1, IL6R, CCL5
Column: NIHMS2069112-supplement-4.xlsx-B_IL21_vs_GZMB-Table_S6B_Significantly_up-_and_down-regulated_genes_in_IL21_versus_GZMB_cells

Genes (428): PTPN12, CARNS1, RAB1B, PTPRJ, ATG4D, CPT1A, ALYREF, MAD2L2, TTC38, GNLY, SDF2L1, TBC1D19, HLA-DRB5, SUSD1, PON2, CST7, BICRAL, PLEK, PRKCE, CEP78, MAN1A1, SNX11, FGR, FGFBP2, GALNT2, MATK, MCTP2, SLC20A1, BHLHE40, YPEL1, ATP2B4, TMEM181, SLC2A6, FASLG, SLC15A2, KIAA2013, FAM3C, GSAP, RALGDS, PTPN18, SLAMF7, PPP2R2B, MEGF9, COLGALT2, PHC2, NKG7, IFNG, RAPGEF1, MAP4K5, SYTL2, SPN, RGS9, AKR1C3, SLC15A4, GSE1, SLCO4C1, PTPRE, ZNF365, RAP1B, FHOD1, CD320, SYT11, HCST, C12orf75, GABARAPL1, CLIC3, RRBP1, JAZF1, PTGDR, MSN, CTDSP1, CD8A, SLC2A8, RPTOR, PPP1R18, PALLD, MTSS1, APOBEC3C, RRAS2, ADAM8, AGAP1, IGF2R, GALNT1, FGL2, SCYL2, SLAMF6, SH3BGRL3, FAM228B, SH3RF2, F8A1, MYBL1, PTPN22, NHERF1, PLAAT3, TSEN54, RPL39L, FBXW5, SLC35B2, ALKBH4, EFHD2, APLP2, CD151, DTHD1, C11orf21, METRN, SIRT2, CNNM3, CCL5, STRN, ASL, ERV3-1, TSPAN32, GEMIN7, DNASE2, DUS1L, FEZ1, NFATC3, TRAK1, EOMES, APOBEC3D, SRRT, CTSC, SAMD3, POFUT4, OGN, EIF4G3, LAIR2, CMKLR1, SERTAD1, CISD3, PLEKHG3, MAST3, IKBKG, TSPAN2, SESN2, PPP1R14C, CHST12, PREX1, UBE2Q1, FAM53B, PSTPIP2, RAB37, MAP2K3, ATMIN, SH2D3C, CCDC112, DNAJC21, LTBP4, TNFRSF1A, GNG2, DUSP22, RNF187, EBP, GALNT10, CD63, MAP3K8, SMKR1, PROK2, PRSS23, COL6A2, HLA-DPA1, KEAP1, CCND3, WSB2, TFEB, CORO1C, ABI3, PLEKHO2, ACTN4, SH3BP2, CCDC92, APOBEC3G, GSTP1, IFIT2, KIF21A, STK39, SLC25A4, ADAP1, GFOD1, LYAR, SMUG1, ABCB10, TBX21, DPY19L1, AOAH, SLC2A1, AGPAT4, FAF1, GZMA, PLXND1, WIPI1, CDCA4, NPC1, HDAC9, LITAF, ARAP2, CD58, TENT5A, GATAD1, CD81, RAB5IF, GTF3C1, PLEKHF1, IVD, GZMH, LASP1, ARHGAP26, TPP1, GNPTAB, FOSL2, SGPP1, SLC25A20, TRAPPC10, CAPNS1, UAP1, AXIN1, TPST2, ZBP1, PLOD1, CYTH4, CTSD, FBXL6, OSBPL5, SPATA20, ZNF600, YIPF2, TYROBP, PGP, MTERF2, PRDM1, CXCL8, ITGB2, EPS8L1, NCOA1, TESC, SASH3, LILRB1, TMCC3, CAMK2N1, RMND5A, FNDC3B, TNFRSF1B, ZNF699, RNPEPL1, ABHD17A, HLA-DPB1, GAB3, RUSC1, SETBP1, STK11IP, TBKBP1, CD300A, SLC30A4, LYZ, PTP4A2, ZNF276, PRF1, OASL, TFDP2, PRR5, FANCL, PTTG1, PHLDB2, C1orf21, PI4K2A, CALHM2, MSC, HOPX, CCL4, TGFBR3, MT2A, PRKCB, RHOC, ADGRG1, USP11, DNAJC1, SNTB2, TGFBR1, SRGN, FLNA, ZNF683, RIPK2, EXTL2, CERCAM, MYO1G, GFI1, CRIM1, SERTAD3, OTUD7B, ERMN, HAVCR2, POP7, MT1E, SCCPDH, CDC42EP3, CTSW, CTBP2, GLUL, ASCL2, ADRB2, CX3CR1, CYBA, F2R, FADS1, SLC25A29, RAP1GAP2, SCD5, ITGAM, HCFC2, USP28, ZEB2, SYNE1, SBK1, CYC1, KIF21B, GZMM, DIP2A, LPCAT1, BATF, ANXA4, KLRG1, THEMIS2, GPAA1, HLA-DMA, GZMB, GK5, PPM1L, PTCH1, MMAA, SYTL3, ARHGAP25, LAIR1, SAP30, ERBB2, ARL15, TTC16, PAXX, TP53I11, APOBEC3H, ARHGAP18, ELF4, NPRL2, FAM120C, MXRA7, SLC27A3, RASSF1, PTPRM, APMAP, GPR141, LAG3, MRPL10, ZBTB32, S1PR5, FBXO6, ITGAL, ENPP4, CD8B, CRTAM, KIF15, CCDC102A, EPHX4, JAKMIP1, ENC1, IL10, UBE2E3, PLEKHA2, CDK2AP2, SPON2, CAV1, PYHIN1, B4GALT5, ABHD17C, CCZ1B, TOGARAM2, LYST, RGS3, NFATC2, DYRK1A, MYO6, TOX, TAPBPL, HOMER1, VCL, H6PD, ITPRIPL1, TESK1, B3GALT6, PIK3R3, RAB11FIP4, CST3, ID2, LEMD2, HENMT1, PRR5L, STX7, MYO1F, LLGL2, OGFRL1, KLRD1, LNPK, RAB27B, GLB1L2, RHEBL1, PAM, ZBTB2, CCL3, NADK, APEX2, ARHGAP10, TSPOAP1, ZFYVE26, KLF13, MAP2K2, AGTRAP, ADGRG5, RHBDF2, CLIC1, LTB4R, LGALS1, PIK3AP1, RUNX3, ABHD17B, RAB27A, SSBP3, CDC16, RAP2A, DOCK5, PATL2
Column: NIHMS2069112-supplement-4.xlsx-C_GSEA_GeneList-Table_S6C_GeneList_used_for_GSEA_analysis

Genes (243): IL15RA, IL15, RIPK1, TRIM22, TRIM21, TAPBP, EIF2AK2, CDKN1A, STAT3, CASP8, IFIT1, RTP4, CFH, ISG15, GBP4, SP100, CD47, LCP2, NUB1, ABCE1, HLA-A, MOV10, HLA-DQA2, GMPR, XAF1, IFITM3, CCL5, CD69, TRIM25, RAPGEF6, GBP5, SAMD9L, PLSCR1, CD74, OASL, CXCL10, HLA-DMA, IFI44, IRF4, TAP1, TRIM34, ARID5B, DDX60, CXCL9, OAS1, UPP1, TRIM31, PSMB10, BPGM, NCOA3, TRIM14, TOR1B, JAK1, HLA-DRB5, MYD88, RNASEL, CSF1, CD40, RIGI, HLA-DRB1, IRF2, GBP2, RNF213, HLA-E, BST2, ITGB7, PSME1, PTPN11, ARL4A, NLRC5, P2RY14, RSAD2, RNF31, B2M, UBA7, TRAFD1, IL18BP, HLA-DPA1, HLA-DPB1, HIF1A, LGALS3BP, APOL6, PARP12, IP6K2, ZBP1, IFI30, ISOC1, IFI27, ST8SIA4, ZNFX1, ST3GAL5, NFKBIA, PIM1, IL2RB, HLA-F, TRIM45, CASP4, HERC6, TRIM68, CNP, TRIM38, LY6E, JAK2, CD274, IFI35, SELL, FGL2, SELP, CCRL2, PARP14, IFIT2, CIITA, PIAS1, NOD1, OAS3, NMI, CD38, CASP7, GZMA, SECTM1, WARS1, USP18, PTPN6, GBP1, SPPL2A, HLA-DQB2, LPAR6, PSME2, RIPK2, PROCR, HLA-DQA1, SAMD9, CMPK2, IL10RA, PSMB2, HLA-DQB1, SOCS3, PTPN1, OAS2, HLA-B, IRF1, VAMP5, CXCL11, HLA-C, IFITM1, DHX58, GBP3, IFI6, TRIM62, LAMP3, PSMB9, IL4R, NUP93, MTHFD2, NFKB1, PML, IRF8, SLAMF7, NCOA7, SOCS1, TMEM140, TRIM2, RBCK1, IL7, CAMK2D, IFNAR1, VAMP8, SAMHD1, GPR18, TNFAIP3, IRF7, TNFSF10, STAT2, PSMB8, BTG1, EIF4E3, STAT1, IFITM2, CD86, STAT4, CAMK2B, IRF3, LATS2, TXNIP, HLA-DRA, IFNAR2, IFNG, PARP9, LYSMD2, EGR1, IRF9, IFNGR1, MVP, NCAM1, TENT5A, IFIH1, XCL1, PDE4B, TRIM46, PNP, PNPT1, SLC25A28, SP110, MT2A, AUTS2, HLA-G, PSMA3, UBE2L6, SRI, IFI44L, SUMO1, EPSTI1, TRIM3, FAS, TRIM5, OGFR, CAMK2G, TYK2, SOD2, IRF5, MX2, PELI1, MX1, ELF1, CD44, IFNGR2, CASP1, TRIM26, ISG20, LAP3, IFIT3, NAMPT, PFKP, TDRD7, CASP3, GCH1, ADAR, TRIM35, ICAM1, CMKLR1, PRKCD, PTPN2, TRIM8
Column: NIHMS2069112-supplement-4.xlsx-C_GSEA_GeneList-Unnamed_1

Paper: PMC12032839 (part 2 of 2)
